Gene lists read by software from the paper's tables and supplementary files (Rummagene). Names were converted to human gene symbols, whatever the organism studied; row order is not kept.

Genes (25): AMBRA1, BMF, CASP3, CITED2, CRYAB, DDIT4, DNM1L, EIF2AK2, EIF4E, FOS, GAPDH, HSPA8, HSPB1, IRGM, ITGB4, LRSAM1, NOCT, NRBP2, PLEKHF1, PPP1R15A, SLC40A1, SLC6A6, TECPR1, TFRC, TGFB3
Column: 13018_2023_Article_3856.nxml--Gene
Caption: obtained by overlapping celecoxib + lactoferrin treatment group-specific DEmRNAs with autophagy/hypoxia/ferroptosis/pyroptosis-related genes, respectively (Table **1**)  The list of autophagy/hypoxia/ferroptosis/pyroptosis-related genesHSPB1FOSGAPDHPPP1R15ACASP3AMBRA1EIF2AK2HSPA8IRGMITGB4BMFDNM1LEIF4ELRSAM1NRBP2PLEKHF1TECPR1DDIT4SLC40A1TFRCCRYABCITED2NOCTSLC6A6TGFB3

Paper: PMC10214725
